Paper: PMC10070433
Source: Rummagene, which extracts columns of genes from supplementary tables. Genes are given as human symbols even where the study used another organism, and not in the table's order.

Column: 41418_2023_Article_1125.nxml--p53-regulated_gene
Caption: genes, which may be associated with cuproptosis as discussed above, are illustrated in Tables **1**  p53-regulated genes possibly associated with cuproptosisGLUT1/3/4/12HK2PFKFB3/4TIGARPGAM1ENO3LDHAGLS2SLC1A3SCO2AIFACO2PUMALPIN1MLYCDSREBP2FDXRISCUFXNPri-miR-34aSLC7A11ME1/2G6PDSESN1/2CDKN1A
Genes (20): ACO2, AIFM1, BBC3, CDKN1A, ENO3, FDXR, FXN, G6PD, GLS2, HK2, ISCU, LDHA, LPIN1, MLYCD, PGAM1, SCO2, SLC1A3, SLC7A11, SREBF2, TIGAR
